Paper: PMC7580001 (part 3 of 9)
Gene lists read by software from the paper's tables and supplementary files (Rummagene). Names were converted to human gene symbols, whatever the organism studied; row order is not kept.

Column: 12920_2020_777_MOESM8_ESM.xlsx-IDC_HotNet2_SNV_input-Unnamed_20
Genes (395): KLHL40 CTSC STC1 DNAH3 MAP1A DHX16 ATP1A4 NUP214 EML5 AFF1 UBR5 NOL4L TERF2IP KAT6B LRRK2 CFAP44 AKAP11 LZTS1 EYA1 CNTNAP3 FSHR TET2 ABCD4 PDS5B SCN4A FLII SLC6A9 NSMF VRK1 CCDC39 CBLB RMI1 MCM4 DNAAF4 ZMYND15 NEURL4 MYH6 CTSS ZNF282 JUN ZC3HC1 GOLGB1 RTTN AP1G2 SLC35F5 PREX2 HEATR4 HIVEP2 MND1 SLCO2A1 NCKAP1L ACKR4 EFCAB12 ABCA6 XPO6 SLC4A9 FAM91A1 ETFDH IFNA10 CRABP1 ARPP21 ZNF598 THOC2 MAP7 ORC1 BMPR2 SFRP1 DDX59 KIAA0586 CNTNAP3B CDK19 MCMDC2 FEM1B LNX1 XIRP2 KCNQ5 PRDM9 TRIP6 ABCB5 AKR7A2 PRPF40A KDM4C ANKRD36 ABCC4 ADAMDEC1 LGALS1 NLGN1 MYO5C MSH2 CCT6B TMEM18 C16orf54 EXOC2 C6orf89 SETD2 CACNA1S EFCAB3 FNIP1 GREB1L NTAQ1 TEK TIA1 HECW2 ZNF91 SMAP2 PTCHD1 MAPK3 GALNT16 ZBTB2 ZBED8 SHROOM4 GZMK PLXND1 POLE CCT8 TTN NCKAP5 MAZ FAM217A TFIP11 HECTD1 CFTR MYH10 ZNF717 UNC13C OR8J1 CLEC10A RAD18 ADRB2 CCNA2 CD72 LPGAT1 TSG101 DSE PCDHB2 RNF40 ADCY2 C2CD3 GET4 CTTNBP2 SLC4A3 SLC6A3 CYB561D2 LRRC15 TOGARAM1 ENOX1 ZFHX4 MBD6 GRPEL2 SLC15A5 ABCB4 ASB1 PLEKHG4B SDK1 ASPDH CNTN6 ADGRB1 DIP2B METTL27 MAGI2 ATP9A TSPOAP1 CACNA1F MCF2L2 ZNF229 KYNU ERO1A WDR64 ERBB2 NCOR2 TRIM33 GSX1 VPS41 MKI67 CNTNAP4 KIF21A HTRA1 ZNF747 CACNA1A HECTD4 PIWIL1 ETF1 CEP250 FLT1 DIPK2B RDH11 GOLGA1 SAXO1 SH3D19 HCAR2 HERC2 CD276 CYP24A1 TUFM USP9X SPTBN2 XPO7 ARHGEF40 ZNF384 PELI1 BFSP1 UBTF NLRP1 HEATR5A SYK ZNF512 ABCC2 FREM1 DNAH9 CTRL DNAH7 FZD1 CTCF HSDL2 LTBP4 DHX30 TRA2B PROC OR2G3 SEC24A ZC3H18 UNC80 SMARCD3 HJURP SREBF1 KALRN POLH TMCO6 POLR2A CDC6 DSP RUNX1 PCDHB7 TRHDE FAM81A RAB27A MFAP3L ZNF281 CEP128 SLC25A44 ACLY ACTB BAIAP2L1 AOPEP SNRNP200 ZMYM3 CLUH HDAC2 JADE3 ERMP1 WDR17 CLSTN2 SLC41A1 MEGF8 FAM184A CCDC82 RP1 NDNF TOPBP1 EIF5 MED22 KRTAP4-6 PILRB MYH14 CDH10 PPP2R3A ADH7 OR10A4 FBXW7 MPLKIP RIMBP2 MCHR2 RASL11B PCDHA9 ZNF333 MUC12 CCDC121 SCN8A CD2BP2 SETX CPSF1 FOXA3 CCNB1 SLC28A3 DOP1A TLR3 GLB1L3 MTG2 SKIL VWF SPSB4 ERICH6 BTN3A3 HLA-DQB1 BCL9 DNA2 SPTAN1 C9orf153 ZDHHC1 MACF1 PRICKLE1 CDH9 ISOC1 ANKRD30A NUP54 PIK3CA CHAF1A SNTA1 VWDE HLA-DRB1 ZNF180 NCOA3 ZNF292 TRIML1 POM121C HOOK1 STK25 BCL6B USP42 GCNT4 SLC35A1 DYNC2H1 USH2A KMT2D ADCYAP1R1 C11orf16 CELSR3 ARRDC1 MUC7 ELN RECK CCDC69 GP5 CES2 PTPN13 TP53 IFNLR1 BACH2 CEP63 PABPC3 CD99 AK9 ZBBX TIAM2 EGFL8 RIF1 PRRX1 CNTNAP2 ITGA11 PIEZO2 HELT RNF145 MFSD11 PSMD6 ANKAR DRC5 THBS2 FAM131B PLS3 HS3ST5 EHBP1L1 SIGLEC12 IDI1 SPATA13 CBX8 POP5 RFNG PEX6 PCLO GALNT11 DEFB113 IKBKB TMEM54 GTF3C1 MID1 SLCO3A1 TSPO2 PCSK5 RPS6KL1 SANBR MYO9A ARMC9 CPT1A COL22A1 PCDHGA1 BLTP2 INPP5F ADCY9 POU4F2 RAP2B NT5C1B GUCY1A2 C3 KMT2C LTBP2

Column: 12920_2020_777_MOESM8_ESM.xlsx-IDC_HotNet2_SNV_input-Unnamed_21
Genes (386): HLA-DPB1 KCTD3 SCN3A ABCA12 NCAM1 KCNQ4 RADIL APOBEC2 LNP1 MAP3K1 WDR72 SYNPO2 TDO2 MCF2L2 CTNNA2 OR8J1 SPDYE4 DYNC2H1 HLA-DRB1 ITPKB PLEKHM3 TBC1D4 CDKL1 CPSF1 MUC5B PHLDA1 EPHA1 MORC1 MADD AGMO TAF9 GRHL2 ANP32A P2RY2 OR4A15 BHLHE40 EPPK1 HOXD13 P3H2 MYF6 NT5E BACH2 CBARP SPATA31D1 PKD1 HGD CREBBP ZNF175 ABRA LRRC66 PLCL1 ALOX15 DDX18 PKD1L2 ZRANB3 ZBTB14 UNC5CL ALS2 MDN1 CDHR4 DYRK3 CDAN1 CACNB3 NLRP11 GNAS RB1 PDZK1IP1 GJB3 TMEM108 APOB DHRS7C USP5 ZBTB33 CDH24 ZDHHC11B DUSP4 HYDIN TTN BRCA2 LRRK1 NOD1 ZNF516 GAREM1 NEIL1 DDIAS TCHH SYT8 HDAC2 CPT1B PXDNL ZC3H13 YLPM1 RAP1GDS1 SPAST HPS3 KANK2 NLGN3 DYNC2LI1 SPATS2 ATP9A MOGS AGO2 OPN1LW UBAC2 NPR2 GALC ZFHX4 NHLRC2 EIF4G1 MAP2K4 SLC12A6 SCAF8 ABL1 SCN11A CEP192 SRRM2 UBE2Q2 TBX18 PHF20L1 AMPH DHX40 SELENOP LAMA1 RYR1 RAB3GAP2 KDM6B PTPN12 LCE1C KCNJ10 MROH6 TRIM24 GHITM SCN7A USP29 PTPRZ1 LRRIQ4 BOC SLC19A1 ACTG1 FCHO2 TRIP11 PHKA2 CDCP1 ECE1 SF1 CCDC159 ASTE1 ZBTB22 CBFB ADNP2 COL4A4 CIP2A IFT52 BEND2 ZNF229 SI RANBP17 GOLGA8A FANCA SLC9A2 CPSF4 BTBD16 ITGB3BP ZNF217 ZNF704 SHMT2 RIMKLB ZNF746 FREM3 PLCH1 LPA DEPDC7 SORCS1 NKAIN2 FAM222B ULK3 FBXO3 ABAT DMXL1 ZCWPW2 NCOR2 SDK1 SFMBT1 COX20 OR51E1 RANBP6 TSC1 MYO7B RBM6 ZNF148 NEK3 MUC12 MRPL45 FAM193B SLC1A7 EGFL7 PIWIL1 GPR162 IDH3A EDC4 MAGEB4 CDH6 MUC4 SLC24A4 CEP152 MIB1 OSBPL3 MTHFD1L SLC41A3 SPATA17 GPS2 MYRF ADAM23 DAGLB AKAP9 CASR ARHGAP11A TPH2 STAT3 TAOK1 SCN10A PSG11 NF1 VCPIP1 TRIM14 METTL13 SPEM2 LIMK1 PCDH12 TACC3 KCNAB1 SLC12A5 DCAF11 LRTM1 TSHZ3 DAB2 PSMD5 ARSK PCDHGA2 NCOR1 ADGRV1 SHROOM4 TRAPPC1 OGDH FTSJ3 RFC4 E2F4 TP53 KIF4B ITIH4 SQOR RSRP1 TMPRSS4 KIF27 KRAS AARS1 COX10 NSUN7 JAKMIP2 SH2B3 PIGR MAP2 RACK1 CCAR1 DMTN CORO2A TRDN UGT2B4 CCDC39 CCNL2 PRSS35 XRCC6 LAMA4 PDILT PDZD2 CUL7 TIMM22 SARM1 WWC1 CHD7 DENND2C LMTK2 ANO6 KIAA0319 CAMSAP1 KATNB1 CASQ1 MINAR1 CTTNBP2 CYP7B1 RFC2 ZNF425 AMZ2 EPB41L4A KDM6A ZNF444 INSIG2 BABAM2 FHL5 CCDC180 PLCB4 DLX5 HK3 TESPA1 PRKCQ GYG1 COG1 DCPH1 BLTP1 GOLGA6L1 TBX3 OR4P4 INTS1 SPECC1 CFB WDR64 IRF5 CHRND KDM7A ZSCAN22 SLCO5A1 DPP7 RXFP1 PRKD1 SMIM43 CARD6 SLC20A2 NSMAF OR6T1 WDR49 ZBTB39 AMACR ESYT3 MEOX2 SIGLEC7 BNC2 PLA2G7 VPS13C ANO8 RELN CLUH DSC2 ADAMTS18 ABCA13 RBM23 RREB1 SEMA6A PCDHB14 MMP13 HSP90B1 MYCBP2 ASNSD1 MAGEC3 ALPK2 HIVEP3 FOXP4 FREM1 MBD1 MKS1 ZNF384 GATA3 STAG2 ENG CXorf65 PIK3CA THAP10 GARIN3 PTPRD TRAPPC9 GRIN3A UCP2 ENC1 PLXND1 PCDHB6 ZC3H14 OR2T10 TEX55 DNAH8 UBN1 STON1 CNTN1 DQX1 RALY PTCH1 P2RY10 LIAT1

Column: 12920_2020_777_MOESM8_ESM.xlsx-IDC_HotNet2_SNV_input-Unnamed_22
Genes (365): NFAT5 CPS1 ADPGK MRNIP C3orf52 CTSA RNFT1 PPIH UNC79 LATS1 GRK7 LETM1 IRAK3 ANKRD18B BRPF3 NCOR1 RASSF2 KANSL1 STC2 ZAN NALCN NPR1 KBTBD4 CYP11B2 ZNF208 MYO7A TJP3 ECE1 SOBP DAAM2 COQ8A MYLK EFR3B ABT1 ANGPTL2 CTCF PCLO IL16 MYO7B TDRD7 PCDH1 ZNF207 SOCS6 AKR1C3 LEKR1 GOLGA2 OR4D10 SERPINB11 MC2R OR56A1 TMEM132D KMT2B POLE POLR2B ZNF423 HERC1 ATP2B2 AKR1C2 MOGAT3 DDI1 CUBN TRPM8 PRKG2 TRRAP ZMYM6 FASN ERBB4 NOBOX HS3ST2 TMEM161A CHRM1 INHBB NCAM1 TGM1 FTSJ3 ZNF461 GP2 NRDC PXDN SNX25 ZNF727 SLC13A5 KAT8 RAD51AP1 TTN OR10C1 ZNF724 GALNT1 ZNF10 ZDHHC1 PCDH12 MIEF1 TAB3 B3GALT1 MTIF2 MASP1 CEMIP ITSN2 OPA1 CD27 TMEM171 LDOC1 TLE1 USP31 GNA13 CCDC171 CACNA1E TP53 PCDHA7 SLC9A3 LNX1 P2RY1 SERPINA1 AACS COL9A1 TASOR2 DGKG SBSPON EED VPS53 MUC17 SCEL ZNF646 TIMELESS CANX CHTF18 NTAQ1 ROBO2 ZNF384 ZNF500 CD93 IGF2R FAM13B RIMS2 KNG1 VNN1 ZNF658 LRRC45 OR5L2 HEPH MAP2 OTOA LFNG POLR1C PTPRF ADCY8 ZMYND11 PRDM1 OR1K1 TBL3 SLC35F1 AEBP1 SUSD1 AR HID1 DNAJB5 DCAF4L2 DSPP PCDHGA4 MRPL45 ATM NETO1 CBX4 MTO1 OR5P2 ARMC5 OR10G7 NDUFAF5 ELL ADAR CRX MDK ZNF540 ZBED8 CLEC4E BARX2 ITK IQGAP1 TRPA1 FAM171A1 PCNX2 CNGA2 TTC17 CLN3 BPNT1 OR13C8 DDX49 ATG2A ATG9A CBFB H2BC1 ADCK1 DOT1L NCAM2 HTR1E STIM1 SEMA3D MARK1 GK5 HUWE1 MRPS7 FAM171B CHD9 ZNF804B BYSL KIF2A ANGPT4 MAP3K13 MUC16 SPAM1 PKHD1 CNTLN ANXA9 CORO2A IPCEF1 MSH2 DCAF1 CDC16 LANCL2 DNAH17 SCN2A DIAPH2 VCP GRIK2 KRT85 TRIM64B ADGRL3 SPHKAP SMARCA1 ZFPL1 ENPP1 YES1 PIK3CA CD244 SGK1 NCOA3 UCP3 LGALS1 TMEM201 DNAH5 ATP11A GALNT11 TRIM42 RBM6 GTF3C4 MPRIP PRKCB PCDHAC1 MKRN3 ZNF224 SNX18 FCGR2A WDR13 ASXL2 SLX4 PPM1B C3orf49 USP12 PPFIA3 ATG2B COL12A1 SAP25 MUC6 PCF11 BHMT2 CSMD3 RPTOR AUNIP GP1BA PGM5 RGS9 MYNN MED12 TTC28 EBF3 VWF ZAP70 NCOR2 PDHA2 GOLGA8G DST ARFGEF2 KCNJ6 TFPI2 SLFN14 ZNF467 SVEP1 EVC2 RHPN1 FAT4 CILK1 ORM1 XPNPEP3 STAMBP SETX FREM3 ZKSCAN8 PPAN CLIP1 CYP8B1 HS3ST1 SIX6 POT1 ANKK1 AFDN NIPBL NPIPB15 DCLK3 SSX2IP RB1CC1 CWF19L2 DICER1 EFCAB13 ZC3H13 DGKI RASGEF1C OR8J1 MSH3 LAMA2 NOTUM TAOK1 MAP3K4 MORC1 FLNB PPFIBP2 PTPA IQCH WEE1 FBN1 NBAS FBXL18 MTMR14 FRMD5 BPIFB4 NUCB2 H2AC12 FBXO31 TMEM59 GINS2 AKAP9 ADCY5 N4BP2 ARRDC3 MAP2K7 FJX1 C17orf67 AGTPBP1 TSC22D1 EFTUD2 PPIG CDH15 GRM3 STAG1 ARHGEF28 OR52E8 CORO7 RANBP17 STAT6 MRPS22 RB1 RNF182 NCAPH TBC1D2 PKHD1L1 ITIH1

Column: 12920_2020_777_MOESM8_ESM.xlsx-IDC_HotNet2_SNV_input-Unnamed_23
Genes (365): KCNC3 HELZ PIK3CD ADGRE2 AIG1 IL10RB RAG2 LBX1 ABCA8 ZNF112 PLG VPS4B ATP1A3 LRRTM1 MISP PIK3CA SLC35B2 MYBL2 CD300A CTSA CRIM1 ZC3H12A AKR1C8 NECTIN3 PHF3 RAB11FIP1 GOLGA6L2 AP2M1 ETNPPL GAS6 TENM4 COL8A1 ZNF384 TTLL5 ACIN1 HLA-DRB1 OR11H1 ARHGDIA PITRM1 MIF4GD CCDC175 ACADL PRDM13 ZFHX3 WWP1 BRMS1 PPEF1 LARP6 PRKCQ ELSPBP1 SCN3B KIF2A CFAP44 ARAP3 PELP1 NOL12 SCAMP2 ADD1 CHST1 GPSM3 PRKAR2B CLCA2 PON1 ARHGAP21 RGS9 FBXL3 DDX41 PHF21B LAMA1 ITGBL1 HCFC1 GEMIN4 PLIN2 TMEM219 OR5D18 CDH1 DENND4B LRP1B LRRC37A2 GLYR1 IGSF11 TPH1 MAPK6 TAOK1 TEP1 PARP4 PRPF6 SPAG5 PCDHA1 ZNF292 BCLAF1 PDE8A NAMPT SULT1E1 PRDM14 ZMYM2 GIMAP7 PPP1R3A CDCA7L ZNF777 ANKS1B PHF1 PCK2 LARP4B FASTKD1 C8B FBXO28 PDE3A STAG2 SUMO1 DENND1B DRC11 TP53 JHY TSHZ2 FYB1 HEATR4 OSBPL8 TXLNB IMPDH1 PPP3CB MSI1 PTCHD4 EHHADH TNP1 PRDX5 SPATA4 VLDLR MAP3K4 MGAM HELT HKDC1 DYSF SQSTM1 PIGP MPDU1 KLHL7 CCDC172 SLC34A2 ANXA6 ZNF829 DST GOLGA6L1 PTPRJ SLC25A32 CDK7 KHDRBS2 ATG2A FAM81B FGFR1 CFAP68 MAN2B2 NIBAN2 SLC39A12 CCPG1 CNOT1 DLG1 MBD6 FBH1 TCHH CMYA5 ACAP2 HSPG2 GRAMD2A NR1H2 PTPRS SLCO1B3 ATN1 AKAP6 AFF3 RUNX1 FERD3L IGF2R HHIPL2 ALS2CL MEF2A CBLN4 PFAS B3GNT3 PSMC3 CAMSAP3 PGGHG SLC2A3 FGF23 PTPRH DDX27 C3 ZFHX4 RTN4 KRTAP4-11 CIMAP1D RREB1 LPIN2 ESYT3 ZNF587 SHROOM2 STK32A ATF6 CEP15 PIK3R3 ALOXE3 RNF145 METTL5 NGLY1 KRCC1 TSC22D2 RDH5 TJP1 TBC1D9 GRM8 MDGA1 MBD3 HSPA8 CILK1 CHADL CXXC5 LRATD2 SLC15A4 HAUS6 WDR4 HLA-DOA ANKRD24 XYLT2 DHCR24 ARMCX4 IL7R ALK THUMPD2 MED14 RGS8 BRD2 ENAM DRC7 C2orf78 DDX11 PRDM9 SMARCA5 COL5A1 WDFY4 GIPC3 OTOP3 CD200R1 CLYBL POC1B HEXD ARFGEF2 C6 DDB1 BORA NBEAL2 CEP290 ZNF254 CLDN20 NUP62 NPFFR2 MRPL38 DNM1 CACFD1 SZT2 ITPR3 ACTMAP UNC5B ARID1A RBMX PKHD1 LRG1 DCUN1D1 NEK8 MAN2A1 SOCS6 METTL2A CHD6 LRPPRC SHCBP1 GOLGB1 TSPAN16 KCND2 PCDH19 GOLM1 LRFN2 RNF20 CELSR3 CCDC15 PIWIL4 BDP1 PTPRD CPS1 DUOX2 MYCT1 KNL1 SPATA31H1 PDIA5 TGM5 GPT2 ZEB1 ZFC3H1 KCNQ2 ASAP1 HPGDS CNTRL MAP1A IL27RA BLTP1 GREB1L TNRC18 SLC37A2 CNGB3 C8G OR13C8 RABL2B PTPN4 ADCY9 ITPR1 MPI C10orf71 STAT5B CENPO AFAP1L1 PLXNA3 MALRD1 UNC5C FANCD2 MCHR2 PTPRN2 MLPH RAB38 EFCAB5 TBC1D32 UBTF PRTG EPHA5 PTPA CSMD3 AFF2 NUP188 ABCC8 PHC3 DZIP1L GAD2 SLC13A2 LRSAM1 ESRP2 NPY4R CHPF CORO2A ERV3-1 KIDINS220 A2ML1 SLC9A2 ADGB OR5B3 SIM1 C14orf93 MUC17 AHI1 IGSF10 OGDHL MRPL21 KCNJ15 BMP6 HSPA5 MUC4 POLD2 RALBP1 PCDHGB4

Column: 12920_2020_777_MOESM8_ESM.xlsx-IDC_HotNet2_SNV_input-Unnamed_24
Genes (357): JPH4 ST6GAL2 EHF DEFB114 QNG1 ZNF460 PLOD3 JMJD6 RUNX1 PIGG IQGAP2 PKP1 LCAT AATF LAMA3 PML CLDN14 KLK15 WDR17 DDX56 ICOSLG KRT79 SART1 SZT2 BMP3 LRRC1 RAP1GDS1 KIT KAT6B USP42 PIKFYVE BOD1L1 IQGAP1 MDN1 ATR KLHL26 MEOX2 STAG2 KLHL8 PI4K2B PPTC7 PDE4B MAGEB4 DIPK1C GRIK1 UPP1 HSPG2 SENP6 MAP6 TBC1D32 KALRN PCDHGA1 COL19A1 CRLS1 EFEMP1 ZNF772 TRIP11 MYH6 MUC16 STAT2 MAP3K4 EYA2 TKFC RAB40B ARMC5 VCAN MEIOC GSK3A RASL11B NTRK1 KHSRP CPNE4 TUT7 RABL2B PRDM5 CXCL11 SLC9A1 CEP152 PTPRR ANXA11 CUL4A PC CLYBL IL2 RPGR PIK3CA DENND3 XKR4 HMGCR SCARF1 HTR5A CNGB1 AFF1 TIPARP ST8SIA4 ZFHX3 PABPC3 DEAF1 DEGS1 KCNQ3 ITGB7 MRPS9 NRP1 ADAMTS17 CYLD SDHAF2 DAW1 COG2 PLCE1 PARP3 ZNF516 VIRMA C3 PCDHB3 SLC4A5 DNAJB6 DRD4 GLDC ABCC6 ABCF2 PLD6 H1-4 RELA ZKSCAN7 CDK12 ABCC9 ZNF688 SGPL1 CUBN PEG3 GALNT8 FAT3 DYNC2H1 PKN2 SPRED3 APOBR TLR7 DNAH17 CNKSR3 TEX47 RPS6KB1 TRIM32 STK11IP DIAPH3 FBXL17 STXBP1 CLEC4F GYG2 EIF4G3 RET NOS3 GAD2 GPI DCST2 HDLBP KRTAP10-5 NLRX1 MUC20 SAMD9 MYO1H C6orf132 PTGES3 KIAA1549 PRMT9 MMRN1 LIPE GNS DNHD1 AHNAK PTK7 MYSM1 CWC25 VPS13C PTPN13 CAP1 LGALS4 EPC2 LARP1 TPR ATXN7L3 RAB19 XRRA1 CDK4 LEMD2 POLRMT MAPK4 COL10A1 PLD1 COL7A1 FRMD4A SPTBN4 ESF1 BCL6B LRP6 TRIQK HERC3 STAB1 CXorf65 UBN2 DHTKD1 COL5A1 NMBR SEC63 FAM124B ACOT2 KRT34 INTS12 MTUS2 PHLPP1 GPR158 MDGA2 GATA3 USP10 SCN11A TREML2 PCDH15 CIT CREB3 SLC39A14 PCDHGB4 ITIH6 PLCB4 NSD2 ECE2 MTOR ARHGEF25 DNAH10 HLA-DRB1 ZNF543 MYO18B LTA CDC37L1 SERPIND1 FOLH1 NPAS1 CTIF TXNDC16 ZFHX4 DMRT3 ATP10B USP8 TP53 CDADC1 ZNF384 SCYL1 ALDH18A1 HTR1A APBB1IP STXBP2 OR52K1 TMEM94 HMCN1 MTMR4 PTX3 MED15 HEG1 EXT2 STXBP5 PIAS4 IZUMO1R PHF20L1 CCNT1 OR6C76 INSYN1 SEMA6D TSKS POLD1 DSG1 GJA10 DHX57 SFSWAP BCL6 TUBA3D DDX55 HHATL BATF2 ASZ1 EEF2 BRCA1 CCNT2 INHA SLIT3 LRRC41 PCDHA11 ZC3H4 SLCO5A1 OR7A5 USP34 MERTK MORC1 UBE2J1 ZNF638 GPRIN3 MIEN1 CTR9 SLCO1B3 SLC12A5 PWP2 FAT1 DNMT1 CD109 ELMO1 PHKA1 MKI67 KDM6A GRXCR1 TTN C6orf118 SFTPB VWF NBEAL2 MAGI2 CSMD1 SANBR DPYS C9orf43 KIAA1210 ITPR3 DGKQ FANCM RUBCN MRFAP1L1 SLTM GADD45GIP1 RTL1 GRB14 APBB1 RSPO2 WWP2 GAPVD1 FREM2 AGPS MEF2A BCOR ATP13A4 CD36 SFRP1 KDM2A FNDC1 ROM1 TMIGD2 AKAP9 NFE2L3 CCDC61 FLG2 CCDC33 MMP16 STAB2 CCDC144A CTNNAL1 CPT1B RGR SLC36A1 CECR2 MAGEA8 COQ3 MAP2K4

Column: 12920_2020_777_MOESM8_ESM.xlsx-IDC_HotNet2_SNV_input-Unnamed_25
Genes (352): SLC35B4 NBPF1 HIPK2 DENND1A ADCY6 KCNJ14 MUC4 MPRIP FZD7 ATP8A2 NOP9 MAP3K1 LGALS1 ZBTB7C PAQR6 KDM2A NID1 AXL SKOR1 ADAMTS19 CTSA VCAN ANKIB1 HRNR PRSS57 CLDN11 AK9 OR8D4 CAMK2A ACKR2 TTC39C IBTK BRWD3 ANKLE2 INCENP AGBL1 DCHS2 PRMT2 BAZ2B TGM1 MS4A14 TTC29 TKTL2 NRP1 MYH8 TRIM43 WNT7A PCDHB2 ANKS4B IL10RA POM121 TCF25 BMX ARHGAP12 CLDN22 RFX3 SPATA31A6 WWP2 OR5T2 MYBL1 FRG1 COL16A1 TBC1D13 ATM XKR9 ANKRD12 KIF26A AP1B1 LZTS2 KRABD5 LPL ACRBP CLIP1 ZMPSTE24 STRBP SLC12A4 ULK4 ABCF1 FFAR4 SPATA16 ZNF544 PRKDC TMEM255A ATXN2 MAPKAP1 ERBB2 CCP110 SLC27A1 PKD2L1 CYP2S1 MAST2 CDH3 PCDHA10 VIP COL12A1 FRAS1 ZNF469 HABP4 CCDC18 CELA3B PHLDA1 ADGRE3 EYA4 AR DDX60L PRPF8 CD207 ITPR3 STK31 SPRY3 SERPINB11 CNNM2 FZD2 WFIKKN2 NAPA NCOA3 NOTUM PPM1F PASK FREM3 ITPRID2 LGALS12 HJURP TRAPPC3L GYG2 GSDME WNT11 H4C13 AKT1 GPRIN2 SMARCC2 RBM27 CEP290 ADPGK TPR CGRRF1 GTF3C1 ADAMTS7 ODAM NCAN HACE1 CPAMD8 UPP1 ODF1 ZRANB3 DSPP PCGF6 CACHD1 TTN PREP TMEM270 PPP1R9A ATP8B3 LIPF NLRP7 RBM15B TOPAZ1 SCN2A LRRIQ3 PEX1 SLCO2B1 GRIN2B BSX PGGHG GRM4 UGT2B10 VEZF1 GBF1 SLC52A3 SLC5A7 RNF169 NOTCH4 PCDH11X CLDN15 XIRP2 HLA-DRB1 SYNE1 HERC6 DPEP1 PHKA2 ARHGAP21 MUC20 MYO10 ADAMTSL2 CCDC73 SYNE2 ARMC6 MAP2K4 RLBP1 CEP72 GSTO2 TRAM2 PLA2G4D SYT1 MAMDC2 PFKP TMEM106B CARD10 ARSB PCED1B DSE UNC80 ZNF638 RASIP1 SPATA22 RB1 ANKRD36 PIK3CA SNRPB PELI2 PHLPP1 DCAF8L1 STT3B KCNA5 LRRC43 TP53 VCL SMYD5 SHANK2 OR14J1 WNK3 VPS13C DMD NKX6-2 ZNF165 RTN4R CRNKL1 CPT1A ANKRD30A SDK2 TENM3 FAM110A TNS1 PPFIBP2 SMARCA4 KDR CDK1 SPECC1 IFNA7 ZNFX1 PDE10A PWWP2A FBXO10 C3orf52 CAPN1 ACTL6B LRRC8A LRP12 ACOX3 TSKS ANK3 KIF27 HEATR4 ADGRG3 CLP1 SYDE1 AMACR AATF TPM3 SIX4 SYT2 UBC RSPH10B FAM167A CRACD AP5Z1 TSHZ2 KIF18A CNMD HPGDS CENPE DIAPH3 FMNL1 FBXW8 ETV1 PLXNB3 GALNT13 HPSE XRRA1 ZNF536 FRK PBX2 HIVEP2 ZNF808 PLXND1 BBS12 NMT1 KATNB1 GUF1 GOLGB1 CAMSAP3 MADCAM1 TRIM49 USP46 FUNDC1 C21orf58 IFNA2 SFXN5 ZNF208 TMC5 TDRD6 POP1 GLI2 SULT2B1 PGF TANGO2 KCND1 DYNC2H1 TACC3 KIAA1586 ESYT1 GALNT17 SLAMF9 HTR1A LOXHD1 SLC5A9 INTS10 SNAI1 MYT1L CAMK2G DSG4 YEATS4 GOLGA3 GATA3 DYRK1A GAB3 SDCCAG8 CACNA1A USP2 SH3GL2 ZNF502 MARVELD3 SLC6A13 PPP4R2 EOGT MICAL2 ZCCHC12 CXCR3 CHST8 IL1RAP ELFN1 DNA2 IFNL3 IMMP2L ARHGAP35 OR4K2 ASIC3 SOX5 GFPT1 NPR3 DRC7 H3C4

Column: 12920_2020_777_MOESM8_ESM.xlsx-IDC_HotNet2_SNV_input-Unnamed_26
Genes (343): ZPBP BCORL1 BRCA1 DDR1 HOOK3 ZAN GALNT7 KIF5A KCNA6 QRICH2 SCAPER CNTN1 PTPRE ZNF880 ZNF445 SPIB USP36 PKD1 SLC22A17 THNSL1 MTCL1 HAS1 JADE1 HUWE1 HTR1D KDM4C ZNF548 ZNF598 HLA-F CUBN TBX3 ACER3 H2BC11 RAI1 LNX1 TRIM25 FER1L6 SNX5 SHANK2 UBE2A FAT3 TMEM207 SMARCA4 PBRM1 TATDN1 HEATR5A TDO2 F2R FCHO1 SACK1H WDR46 C12orf57 MPPED2 MOGS METRNL SLC6A5 TAF5 CBFB AKAP9 ZFHX4 PDLIM4 PHF3 ABCB6 GABRA5 SCML4 KMT2C SLITRK1 LIN54 CPXM1 SHANK3 DNAH11 POLA1 GHR ZNF347 ADH1C TMEM242 C4orf17 PDE6C ACBD5 PRR14L SLC9D1 SCN7A NEB LRRC73 PNKD BANK1 MDN1 DACT1 DNM1 ZNF710 AFDN H4C16 MAGEL2 MOV10L1 TRIML2 CTTNBP2 PRPF31 DPM3 RNF41 MAP3K1 HNF1B PPP1R15A TUBE1 HEATR1 UPF1 EHD1 PCDHGA6 COL17A1 CCDC112 ZKSCAN1 TRERF1 RRM1 NELL2 NBEA SSC4D SRPRA TFAP2C ZNF362 USP5 PORCN SMYD4 ALAS2 PDS5B OR56B1 KRT78 COL9A1 NELFCD ZNF540 HCN4 ALCAM MAGEA3 BBX GPR174 MYH8 AMDHD1 CLEC4G LARP4B HECW1 PITPNM3 ZKSCAN4 TSC22D1 FAT1 CDH8 SZT2 TXNDC16 OFD1 AGBL3 HPSE2 MUC16 PKD1L2 ATP1B4 DDX11 SYDE1 ZNF831 CCNB3 DNAH17 FNBP1L CTSF MGARP PRKCQ FLNB ZNF561 STX11 SPOPL AIG1 PON1 NOD2 LIPN NES USH1C PRKG1 NPTXR MUC4 BHLHE22 ANO5 CLGN SLC35B2 ALX4 PSD SAMD3 TRAF6 C4A CYP26B1 EPS15 C1QTNF2 HTR2A CPLANE1 PCDH15 FNBP4 AHCTF1 TOMM40 PRKN FIGN TRPV2 SLC9A8 PHLDA1 ERBB4 DNAJC14 CRYZ LRBA CARS2 FCSK PHKA1 FHDC1 VNN2 DCAF8L1 PLCZ1 P2RY4 ZNF417 ECE1 PTPN23 PRICKLE1 KCNT2 LETM1 ZHX3 ENTPD4 DPF2 CCRL2 MAP2K4 LRP5 ATN1 CEP290 MYH14 SLC35H1 BRD9 DCHS2 CNTROB ELAPOR2 TP53 OR2V1 PDHX FBXO15 SLC35G2 HOXA4 ZDHHC4 RAVER1 CCDC144A PPP3CA GRID2 KCNJ6 GRIPAP1 PSG3 TUT1 ZSCAN21 TTN ATP7A BAZ2A SYVN1 DMD ETV1 MAST1 SLCO5A1 BAZ2B PER1 USP54 CCDC89 DCC KCMF1 COL9A3 KRT86 EPHB3 VPS13A SNPH MED13 DENND11 CCAR1 KDM2B ZNF22 CYP4B1 BTG3 SFTPD TACR1 LCT LTN1 SLC35F2 KLC4 VILL DAZAP1 WLS WDR72 SH3PXD2A FZD1 UPF2 GALNTL6 RUNX1T1 FRA10AC1 ITGA2B GPD2 FLII MAGEC2 HMGB1 PGA5 VCPIP1 HPS3 USP47 FMC1-LUC7L2 GPAT4 PRDM1 RALY ALX1 PLAT OR5W2 IQCN JAG2 ADAMTS7 FOXP1 ERN1 SLITRK2 GPC6 RAPGEF6 COL19A1 FOXK2 FN3KRP APBA2 VWF ZC3H12C ALKBH7 CAMKV ITIH5 KLK4 ATM CCDC74B ASXL2 LAMB3 ACTRT1 XRCC4 RAD54L2 MGA SAMHD1 CCDC158 SHANK1 IL4R GRIK5 ALDH1L2 TIAL1 TRIM23 GFM2 DMGDH RECQL5 OR6A2 DNAJC10 NHLH1 ELK1

Column: 12920_2020_777_MOESM8_ESM.xlsx-IDC_HotNet2_SNV_input-Unnamed_27
Genes (330): RP1 DCC KCNK2 ADGRG6 ZNF784 ZXDC MAX NEMF ICE1 MYT1L PIK3CA SSH1 HECTD4 GLCCI1 CD68 EPHB2 ABI1 PCF11 AUTS2 RBM4 KMT2C OR4F15 LAIR2 XIRP1 IMPG2 OR5M11 FAM187B MAPK6 SHROOM2 NHLRC1 ZSCAN20 MYO10 TP53BP1 CATSPERD GRIA2 CDK12 NEFM FLNA MEN1 VN1R4 MAP3K1 TAMALIN ISLR2 SAMD14 PDK4 ANKRD36C TICAM1 ASB17 RTL3 BEST3 CENPC TFF2 FBN2 MUC5B STRADA C4B TEKT5 ABCB6 VRK3 AFF4 SNX7 RBM12 MAP2K4 TRIM21 PPIP5K2 RIOX2 NEB DMD ILF3 MXRA5 TCN1 ERBB3 TPTE CHD2 AK9 MOCOS DEPDC5 POLL IGF2BP1 TRPC6 CADPS2 RNF213 SIM1 ZFYVE16 ABCC9 HOXD11 PIEZO1 PRM1 USF3 MEP1A ST6GALNAC3 ZNF536 FHOD3 TTI1 DHTKD1 MICA LRRC4C FAT4 PPP1R3A DYNC1I1 ENPP1 LRIT3 MST1R AMBP CLEC14A CEP72 NES KRT33A CPEB1 PCARE BDP1 ZNF527 HOXB3 HKDC1 KITLG ADGRV1 SLC23A2 KCNG4 MYH4 CPT1A KIF6 NEXMIF DCLK1 PKP4 NLRP2 CALR UQCR11 RECQL MED24 EBF1 KDM4E NBEA HIBADH GIGYF1 MEF2A FAM171B CCNH SFRP4 AKAP12 MATN4 SETD1A DEFB129 ZFR OR5AS1 CDH6 LMNA HSPA2 MED12L COL4A3 RAB11FIP1 THSD4 C1RL OR8H2 ZNF431 PRPF38A AGBL1 SAXO4 SMARCA4 COL5A3 ALG10B SCN8A UBR5 POU5F1 SKIL ZNF649 ADD1 BAZ2B MGMT TP53 SBF2 NLRP8 MTM1 RYR1 GSPT2 KMT2A PRKCQ ATAD2 IMPG1 FPR3 CBLB OR5AN1 DNAH7 FGFBP2 MCRS1 C4BPB ZNF578 PRICKLE2 TRAF7 ACLY VIRMA FLII LRFN5 BTRC GRIP1 ZFPM2 PHF14 MYO18A SLC4A5 HNRNPDL PUS1 COL20A1 NFE2L3 TSC22D1 GPS2 VPS37B ABCF2 PTPN13 SYNE1 SHROOM3 RFXANK IARS1 FOXP1 XRRA1 PTEN ZNF3 TTN CHD6 DCHS2 DPCD CPNE8 WAC RPS6KA5 TMEM184A ALOXE3 IPO4 DLC1 TLR8 ENPP6 E2F7 CSRNP3 TMEM140 TICRR CFAP46 NCOA3 LRBA SLC6A14 LRAT PCDHA13 BCL9L DENND2B LRP12 BBS9 HTR1D FYCO1 MUC12 ZNF33A HCFC1 DIDO1 ZEB2 THEMIS CYFIP1 RB1 SYNGAP1 COL2A1 HPS5 KNL1 OR6C6 ARID2 AMOTL1 TTC9C CAMSAP2 EIF4A3 LARGE2 FAM124B ABCC6 RAI14 KRT7 AGBL2 MTREX SEC24B PKP2 LUM LRRFIP1 LRRC30 DCT CASP1 HDAC6 SOX30 GIPC3 THAP12 PDZRN4 HEPH MUC6 KIR2DL1 CT47B1 ZDHHC11 F8 HEPHL1 HAUS6 SACK1A FAM90A1 ZBTB2 TAOK2 SGK2 EMSY KMT2D MYCT1 MYO9B ORMDL1 PLA2G4C NOTCH1 TPO ASCL3 ABCA13 MTBP RPP40 WIPI1 TBX18 PREX2 SSX3 ICOSLG HECTD1 PNMA8B FRMPD4 PLEKHH3 THBS2 PIWIL1 VIL1 BEND5 SLC36A2 ZNF141 MUC4 SZT2 ZNF384 ATP11C ECD FAHD2B PCDHGA11 KHDC3L SNAP25

Column: 12920_2020_777_MOESM8_ESM.xlsx-IDC_HotNet2_SNV_input-Unnamed_28
Genes (324): EOLA2 SYNE1 ABCE1 PCDHB8 E4F1 TMC7 FOXA1 EP400 NCAM1 RECK PTCHD3 CARD14 OR10AG1 UTRN CDK12 NEDD4L BAZ1B RPGRIP1L PPP2R3C EML3 ZNF429 PIWIL2 ZNF729 ACVR1B IFI44 EARS2 PABPC5 SLC2A13 CHAMP1 SHROOM3 NBR1 CYP21A2 CDHR2 MUC16 WDR20 ELAC2 KITLG NOVA2 NDUFS1 ATP12A CDC42BPG ERBB3 MXRA5 PEX1 KRT72 DNAH10 TBX20 FAM76B TSPAN32 CHCHD2 TLE6 KCNQ2 CXorf58 ZNF443 BBS5 B4GALNT4 ARAF POU6F1 ELAVL1 PLXNA3 SP110 DEDD2 TUBA3C PSMD8 PCDH9 SCPEP1 SULF2 ELMO2 PCOLCE OR5B3 CACNA1C FANCB C12orf42 SMPD1 TRPC4 ATN1 ENTPD6 CARD11 ALG6 NTRK1 ADGRB3 DMGDH DDX11 CHN2 DENND4C PHKG2 CRISPLD2 CD248 RRBP1 CAPN8 ANXA13 YWHAZ SLC17A1 KIF4A TENM1 PLEKHB1 NLRP4 IGDCC4 POLR1B ZSCAN20 AP1G2 GALNT17 EPC1 CTNNA1 ZNF814 IL6ST CFTR EMC10 MAP3K4 MYT1L LPCAT1 AHNAK PSMG2 ADAMTSL1 SPOCK1 NPAS3 PCDHAC1 FBXO5 ELAVL4 MAK CEP57 THBS1 PPP1R3A TIFA HYAL4 NPY1R OR1L6 AP3B1 SEC14L6 INTS7 HDX ADAMTS5 DSCAML1 NPSR1 MYH13 RSF1 RHO TECTA LMOD1 MUTYH TM9SF1 NRP2 UBN2 GPR84 IGF2R PCSK7 SPATA31G1 PIWIL1 PEX6 CHD3 THOC1 MTMR12 POP7 BMI1 FHDC1 ZFP36L1 OR9G1 SLC25A13 KIF7 NCOA3 CEP120 LCA5L ZNF268 CIT MEFV DNAH7 TCF7L2 GREB1L SURF6 RAG1 CTR9 CTCF PHKA2 PTPRN2 MAGEC2 SCRT2 PIWIL3 RNF6 RGPD4 PARVA TTYH1 AAAS RNF135 NBEAL2 TP53 MEGF8 ITSN1 CMYA5 PALMD TTN TSHZ2 NEXN SH3BP2 ZNF564 PIK3CA AGPAT5 PCCB NEFM ALDH8A1 PTPRQ SLC15A2 AIM2 CARNS1 HEATR5A CNGA2 ITGB6 GATA3 RYR2 LRP2 ZW10 RBM33 PCDHGB4 CNGA4 NUSAP1 OR4A15 PRKCG RGS17 GRID2 DRP2 ATP7A ZNF33B EMILIN2 CWF19L1 MRPS7 AMBRA1 STAU2 SEC24B MUC4 COL28A1 USP34 MYCT1 DROSHA SLC5A8 RICTOR HAND2 CTNND2 KRTAP24-1 SZT2 ANAPC4 RNF44 TMPRSS13 PRKRA SHISA9 PDZD2 SMCR8 CEP162 PRKCQ ZNF331 POM121 CHL1 PAM IPO11 UMPS SLC25A39 BMP5 CEACAM5 SCN2B COL1A1 ZNF215 IMPG1 SLC12A6 ATP4A WDR1 AFF2 RDH5 SLC26A6 KIF2B FAM13B CFAP92 MGAM TNRC6B GOPC EYS TMPRSS6 TJP1 ZNF236 STARD8 APOB KDM2B RNF139 IL22RA1 RYR1 GH2 HCFC1 SLC15A4 DZANK1 NDUFB3 TNFRSF11A ZNF681 CSRNP2 FAM13C FAM124A PPP2R5C DDIT4L CTSA RELA LUC7L3 PARP6 ATP2B3 ARMCX2 PDLIM7 PGGT1B OR5K1 BRWD1 FAT3 PLA2G3 GOLGA6L6 MED15 BBX LIG4 UGT1A6 MORC1 ZNF469 ZNF488 SVIL SLC7A13 NSUN6 PBRM1 TRAFD1 GPX4 PTEN CWH43 PICALM ITGAV

Column: 12920_2020_777_MOESM8_ESM.xlsx-IDC_HotNet2_SNV_input-Unnamed_29
Genes (306): PPM1D METTL3 ARHGAP5 TRPM8 TRPM5 IQCJ-SCHIP1 CHPF BOD1L1 WDR17 NCOA3 DPYSL3 PDE4B TRAPPC3L NPAT SERPINE3 TP53 CGN ATP10D PCDHB8 SMARCD3 ZC3H7A GHITM RIMKLB NELFB CYTH4 GATA3 HDAC9 KCNH4 ZNF563 CEMIP L3MBTL1 APH1B MYF6 NFIB ICE1 ANKRD28 E2F1 PTPRM ARID1B PHLDA1 PLA1A ZNF285 CATSPER3 GFPT2 YJEFN3 RANBP10 DCAF5 HSPH1 ITGA8 FAM20C DCTD PTPRCAP DNAH9 ZMYM6 MXRA5 VSIG1 DYNC2H1 ERCC5 ZNF679 PTPRF HID1 PCBP4 SYNCRIP DMXL1 PRDM4 SPARCL1 GARRE1 IGSF11 PLAAT3 MTA1 PCDHGA2 GPR137C ARHGAP33 MUC5B CACNA1C DIP2A CPNE8 HOMEZ ZNF341 RPL36A KMT2C ZNF804B CDS1 OR2B2 SARM1 TMEM120B BRD8 IRF6 FMN1 MUC4 STRC NOTCH3 DLX6 RAB6A LGALS12 RUSC2 SLC4A11 FADS2 ZNF358 SLC38A1 LRIG3 GREB1L GOLGA6L2 MAGED1 EEA1 QSER1 BCL10 MUC13 LTBP4 MAMLD1 ADAMTS2 TIA1 FREM2 PDE4D ERAP1 NKAIN2 ZNF407 CFAP44 CLEC10A PLD2 ARHGAP45 SNCAIP FCGBP DLG5 KDM5A TOX3 ZNF471 EPRS1 DPP10 GUCY2F MUC16 FCRLB TOM1 SKIC3 TASOR DRC11 MCOLN2 PROSER1 APEX2 GLB1L3 GPR141 DCPS NPY4R LGALS14 ZNF608 GPR143 SLC35A4 MGAM EFEMP1 VPS11 LIMK2 FRMPD4 CRYGC USPL1 RNF215 RXFP3 CREBBP MS4A10 SLC45A2 PRMT2IP LRP1 PIEZO1 DNA2 PHTF2 GNB5 PLK4 OPRM1 TMSB15A CSAG1 SPHKAP OFD1 KY ATAD2B NUAK1 MTHFSD CPSF3 MET HS3ST5 RYR2 DDX20 OR4C5 ZMIZ1 AFF2 XPO5 DMPK CASK KDM7A DCAF12L2 TYW1B SEC16A GOLGA6L6 FKBP15 GABRB2 LMTK2 TRRAP LRRC14 MROH7 GLI3 MAP2 ZNF292 PSMB8 KIAA0825 KRT28 GRK2 RNF10 NR6A1 SIGLEC10 GRIA4 DAAM1 WDR45B KMT2D DNASE2 DEDD2 DCC ZNF699 CFTR NALCN TENM4 TIGIT RELN KIF5A MEIS3 FOXD4L6 RBM27 ZNF576 MAGI2 PAX2 CECR2 SHANK2 EMB ZNF420 POFUT1 COLEC12 TTN PIK3CA LBR ZNF268 ATG2B SORL1 SMCHD1 GRIN2A OCSTAMP LONP1 TAS2R10 N4BP2 FERD3L ZNF346 PARP10 KPNA7 OR2Y1 APTX NCOR2 TXNDC2 MYPN APOF ITPRIP P3H3 GPX4 MYLK CEP164 TNS4 AMPD3 SSUH2 HTR2A MYO7B FAT3 CLTCL1 ZFYVE16 UBXN11 ITGB1 ANLN MYO10 TFPI SPATA1 COL5A2 NBEA KCNV1 FBXL13 TMEM161B DEFA3 CHST11 NCR1 ADGRV1 RRP1 NUMB COPG2 SBNO1 HSPA8 MAP3K12 FBXO39 PYM1 CASP8 PTEN ASNS CHN1 ZNF765 TAF1L NMUR2 CRIP1 ZNF710 FCRL5 CDH23 MNT ANO5 OR6C70 TUBGCP3

Column: 12920_2020_777_MOESM8_ESM.xlsx-IDC_HotNet2_SNV_input-Unnamed_30
Genes (293): PLEKHH1 C2CD3 CCT8L2 ADRA1A BRCA1 RPS6KA1 CPNE3 CSPG4 MEIS1 CNFN UBASH3A SAFB2 TIAM2 PALD1 ART5 CEP126 SYNDIG1 CDCA2 PRDM1 IL18RAP DUSP16 SETD1B GATA3 PCDHB2 PRR21 ARMH4 SDK1 GATM BRD1 ARHGEF12 ECE2 MIB1 TANC2 TBC1D31 CAPRIN1 ACE RAB6A DNA2 ZNF266 BLK MAGEH1 FOXD4 AARS2 SLC30A6 CNTN1 CD109 VSTM2A SCAF1 ADGRL2 FARS2 TGM1 PPP1R1A MLXIP HS2ST1 HMCES MPP3 PIP5K1C POGLUT1 CRISPLD1 MBD6 MROH7 THRAP3 HSPB3 GNAS ARSL VSIG10L COL10A1 KCNB2 MRPS22 ESAM SPATA31E1 JHY ARFGEF3 PRMT2IP PCDH9 DUSP12 ZNF251 KIF20A LDB3 NRP1 CD8A XPA HSPA14 CDK19 BORCS7 OR2J1 DSEL WDR44 TTN MYO1H PLOD3 ADAMTS19 TLR8 SEMA5A SCN3A LMTK2 VWA8 SPTB STAT4 UGT2A2 ZNF608 PCDH1 NARS2 CDH4 KCNA6 WWC3 SEC16A CNOT1 CNOT2 CBS TADA3 PIK3CA CYP11B2 DSCAML1 TAF1B CHD6 RYR1 HOMER1 DMD ANKHD1 SERPINB1 TM4SF1 RAPGEF6 SHANK1 NADK2 MEDAG PLCL1 ARAF PCDHA4 CDHR3 RUNX1 SCN5A HECW1 OR52H1 TUBB UPF3B SUGCT ZKSCAN7 GNB3 FOXA1 ACTN1 CHEK2 AXIN1 ADGRV1 TTLL5 RNF40 BGN TET1 SUOX OR51A7 ATG4A KAT8 PMEL L1CAM AP3M1 PRPF8 COMMD7 RPUSD3 SIDT2 PLCD4 PTPRB GOLGA6L6 SIRT6 UGT1A4 BLOC1S5 KDM2A ARHGAP24 SLC12A2 ACIN1 LYST PTPRN2 PRRG2 MRGPRX3 CD1B TST GPR151 PCDH10 TRMT1 PCDHGA3 GCK EXT2 RELN KMT2D KSR1 HOOK2 PKN1 ACRBP BFSP1 MCTS1 MFRP SBF2 ATCAY FAM171A2 PIKFYVE LCOR TTC38 CACNA1C DCAF11 RASGRP2 TTC5 RABL6 CEP43 NOP2 TNFAIP3 ZHX2 STEAP1B GOLGA4 PARP14 MCOLN2 KLHL24 MCOLN3 B3GAT3 NLRP5 NOX4 NTNG2 DNMT1 SBNO1 GXYLT1 VPS13A TRIO DCUN1D2 BORA MAST2 DPP8 ARMCX2 LLGL1 ZNF880 EXOC1 ATP8B1 ANKRD22 XRN1 CSMD2 INA TP53 ENOSF1 PRKG2 RP1 LANCL1 OGDH SYNE1 CSDE1 AP2A2 RYR2 MANBA VPS13C GLCE BRICD5 DIAPH3 DLC1 TMTC4 XYLT2 SYT16 ARHGEF6 POFUT4 AP4E1 N4BP1 KIF4B SCAF11 TBC1D9B WDR72 CHSY1 USP13 TMCC3 ELAVL3 STAG2 FN1 GJA1 H1-4 TULP4 MAP2K4 MUC12 MED15 MAPK4 ALDH1B1 SPDYE2B LRRC14B TNFRSF10D NCOR1 TIMELESS SIX6 ZNF710 ENAM PRND GPC2 MET VSTM5 CDHR1 DISP2 CUBN CARMIL3 LONRF3 OR8U3 FAM217B

Column: 12920_2020_777_MOESM8_ESM.xlsx-IDC_HotNet2_SNV_input-Unnamed_31
Genes (288): GPR35 MAEL TP53 OPRPN MYO18A RUNX1 C10orf88 NRDE2 SRPK1 PTEN SPATA31F1 RAD21 TAS2R31 RYR3 DOCK7 PTDSS1 PTPRQ ELAPOR2 TTN SLC43A3 HERC2 PMP2 C7 PKD2L1 FGF16 DTX1 SMTNL2 SF3A3 NFRKB GAGE10 ZCCHC8 DSCAM LTF DSEL KCNK18 MED25 ZNF710 SORCS3 MBP DSCAML1 RNF14 CDK14 GOLGA4 DDX23 NUP188 CYFIP2 PWWP3B PARP14 FBLN2 DNAH11 PDE3B CHST14 MYO1H MUC17 MROH8 DMD TRAF6 IGSF10 MUC16 SCN11A GOLGA6L2 DOCK10 NF2 ABTB2 RAP1A DCC DICER1 VPS13C ADGRL1 USO1 SLITRK6 DDX55 NBN CADM1 PLAU H1-4 LDLRAD3 ENTPD1 TRIM23 NHLRC1 C2CD3 CLCA2 SIPA1L1 CCDC87 NIPBL HMGXB3 FIG4 ZNF85 FAM193A KCNV2 DBX2 C1QTNF3 OPA1 SLC22A4 BTAF1 TRIM5 U2SURP BDKRB1 SHANK1 IMPG2 MAGEC2 ZNF805 POMGNT1 RABGGTA SLC46A3 HSPA12A PCDHGA1 HMCES ARHGAP5 MUC12 SLCO3A1 TCF25 SKOR1 MLYCD TBC1D25 MUC4 ANK1 TRAK1 DNTTIP2 BLTP3A PRDM10 CENPE MED15 TSPAN12 EPPK1 PSMB7 ATP9A GCLC WSCD2 PPP2R3A EARS2 KDM6A BRD9 SEC16A KRT78 DNAH17 PNMA8B PPP1R3D WHAMM TANC2 ATP10D OR11H6 SDC4 EGFR KIR3DL3 GTF2A1 PGLYRP2 BCAS1 TMEM74 PZP NYAP1 MYH14 IRF9 XK GDF11 BLTP1 MYH8 REPS1 ZDBF2 LILRA6 IBSP MRPS2 SERINC1 VPS13B STX10 AKAP6 AKAP1 STK31 BTD MET AGAP2 WIF1 CIDEB GANAB FAM171B CTNND2 CSTF2T TNS1 SNAP91 CEP43 TEX26 TBX3 NOS2 KMT2D TEAD2 INMT FBRS ABCA12 C11orf24 CHRNB4 LMTK2 DCAF4L2 TRIP10 ELF2 TNRC18 C16orf78 RREB1 PHYH C6orf136 HBP1 MUC5B PRMT5 TERB1 GYS1 DOCK4 SLC25A38 GATA3 PDE4DIP KBTBD2 PAK3 NR2C1 BST2 MEFV ADCY9 PCDHB7 CBLB OR2G3 GALNS ARID1A SLX4 FASN TRPC7 ZHX2 ARHGDIB PTPRD MBIP BBS9 RGS20 PHF8 PXDN SRSF6 WWC1 CUBN PUM3 NPDC1 ZNF814 IGSF9B CEP126 PTPRJ SHLD1 NWD1 OR8H1 IFITM1 SNRPN PIWIL3 ANXA6 DUSP16 ROBO4 DGLUCY TSGA13 TCP11 RNF213 MAP1B SEMA3D CYP7B1 ZNF439 KCNA5 EPAS1 ZNF559 ATF6 COL24A1 ADGRB3 SLC36A3 CREBBP PRTG NEK8 LRRC31 SLC35F1 CDC14B CDH1 RBM26 PCBP1 OR4Q3 SKIC2 ABCB7 CBFB ABHD2 HYLS1 PTCHD1 TRMT112 SPINK14 GRXCR2 SOX10 CREB3L2 RYR2 ABCB4 STAB1 ZNF254
